Paper: PMC12280010
Gene lists read by software from the paper's tables and supplementary files (Rummagene). Names were converted to human gene symbols, whatever the organism studied; row order is not kept.

Column: 41420_2025_2634_MOESM1_ESM.docx-0-Gene
Genes (15): FOS, SFN, CDK5, TGFB1, CDC25C, TCF3, PPP2R5D, CCNE1, MAPKAP1, MAPK3, EGR1, YWHAZ, EIF3B, GAPDH, MAP2K2

Column: 41420_2025_2634_MOESM1_ESM.docx-1-Name
Genes (16): RPS6KA1, GAPDH, CDK6, MAP2K2, AKT1, EIF3B, SOX2, PROM1, MELK, MAPK3, CCND1, MAPKAP1, PIK3CA, CCL2, TLR4, EGR1
